Paper: PMC6103745 (part 1 of 5)
Source: Rummagene, which extracts columns of genes from supplementary tables. Genes are given as human symbols even where the study used another organism, and not in the table's order.

Column: elife-37184-fig3-data2.xlsx-RBFOX1_A3SS-Unnamed_1
Caption: Although QKI and RBFOX**2**  RBFOX1 rMATS splicing output
Genes (2476): MTSS1, CNIH4, RPS25, DERL1, HLA-C, SYS1, UBR4, RTL10, MPHOSPH9, LYPLA1, ACTG1, DECR2, RAVER2, SMARCC2, RABGAP1, HSF4, ATP6V0A1, DXO, CREM, STK38L, PHB2, ZDHHC20, RPAIN, SSR1, ZNF664, PTPRE, TMEM175, PRRG2, PATJ, ZCCHC10, MTFP1, QPCTL, PRRC2B, CHD2, AURKB, DGKA, GATAD2A, SYNRG, TUBA4A, TAB3, ADCK5, CDKN3, HPS3, CDIN1, SCAI, PRODH, EIF2B4, KATNA1, GBA2, C1orf35, TAF6L, CTSF, RIC8A, PTPN2, WDR90, RPL14, ITGB1BP1, CCNDBP1, SUMF2, KNTC1, KLHDC4, MECOM, CKMT1B, TCOF1, RALGAPB, ARHGDIB, NSFL1C, UBQLN4, MED15, CTDSP1, RANBP3, TUBGCP2, SELENOK, MSH5, ARF4, RASSF8, INO80B, WASHC4, OGA, PLEKHM1, TMEM116, ADGRA3, DMKN, RITA1, CDK8, TMEM94, MGAT4B, ALKBH1, DENND11, SUN2, XPNPEP1, RAD9A, SORD, SEC24C, ZBTB44, AMDHD2, EXD2, SUGP1, HERPUD1, RECQL4, USP34, AMPD2, GATD3, SCARB1, CAPN7, LEPROT, PDIA5, MBD1, DPP7, RTTN, CWC25, SMPD4, TMCO6, SLC25A39, TRIM5, GIT2, TACC1, EXOC5, BRD7, EFEMP1, LRRC45, ZNF76, SFI1, FANCI, UROD, VMP1, CMTM7, RELCH, ZNF655, AKT2, RAB5A, FRMD8, CCDC90B, RNH1, CCT3, TECR, BLOC1S6, AP2B1, HM13, SHPRH, SLC44A1, DUT, ZNF226, POLG, NME3, SEC16A, CAPN10, TMEM131L, CENPL, TUBGCP6, CENPO, AFTPH, FAM219B, SRPK1, SLC27A1, GPX4, SLTM, RGS12, MPV17, FSAF1, HDHD2, BCL7C, CKAP2, WARS1, PCYT1A, DCBLD1, IFT122, MRRF, TARBP2, RPS3A, UMPS, TCF12, RMDN3, FN3KRP, PCMTD2, ZC3H13, DNAJB2, PHF21A, ZNF232, GNL3, XRCC4, PLEKHM2, KRT17, COPA, CCPG1, EIF4G2, CDC16, TRIM41, TMBIM6, ELP4, ACIN1, CTSA, SLC26A6, MRPS34, BLTP1, GADD45B, GPR108, ALG8, NET1, ANKZF1, TMEM161A, GAS6, RNF6, WDR83OS, DCBLD2, IFRD2, CANX, MPP1, TMEM39B, DDAH2, BAZ2A, MFSD1, ENTPD6, RNF167, ARHGAP5, SIRT7, VAC14, RCCD1, TDG, STAP2, PCGF3, PLEKHN1, BRD1, OSBPL2, ABLIM3, MEIS2, RAB34, CEP170B, TP53I13, PACS1, HGS, ERI3, PSMD9, DAP3, AREL1, GHDC, HSF1, DPF2, AP2S1, CNKSR1, APBB1, RBM26, CLDND1, RTEL1, CAMK2D, ZNF544, DHX36, UXS1, NDUFS2, PTCD3, EMC1, WDR91, WDR1, ZFAND2B, SHFL, SCAMP2, ATP5F1A, ATIC, SGSH, TSPAN14, CAPNS1, NAT9, NPEPPS, THOP1, MRPL11, BID, PTOV1, APPL2, XYLT2, BAX, ZNF185, FASTK, SLC12A2, TMEM107, OBSL1, MAEA, POLR2J3, DOCK5, PPP4R2, NKIRAS2, ANK3, ZNF7, IL17RC, RCAN3, WDR26, ENY2, SIPA1L3, HSP90AB1, PDE4DIP, GFUS, GRN, ERI2, SYT8, ZFAND6, BCL2L12, RUSF1, C1orf159, PGS1, RAB40C, IDH3A, PIGT, TMEM218, FTSJ1, TRA2B, ZDHHC13, SSH3, PXMP4, RPS6KA3, MUS81, SLC7A8, FRMD6, PSMB3, EMC9, SPG7, TOM1, ZNF780A, SARAF, NEMP2, EIF3G, PLA2G15, NOL12, PRIMPOL, CAMKK2, CPSF4, CC2D1B, METAP1, LIMA1, RABAC1, SULF2, COL12A1, GAA, ATP5MF, TELO2, CLMB, XRCC6, RETREG2, ERGIC2, PAXX, MOSPD3, SLC15A4, STX5, ACAD9, PSME3, HLA-A, RBM23, TGFB1I1, WHR1, NFE2L2, NASP, STOML1, ANP32A, RNF126, MRS2, TNNT1, NCAPH2, TCEA2, TRMT44, RAB40B, SERINC5, TEP1, SPAG5, SAP30BP, ZSCAN32, DPP9, INTS9, EIF4A2, DDX52, CTDSP2, LAMTOR3, RSRP1, METAP2, IRX4, TMEM132A, PLAT, SRP14, KLHL21, RPF2, GDI1, IGSF9, TCF3, ALKBH6, PUM1, RNF123, DDX39B, PHF3, BDH2, ATG9A, NIN, AP1M2, EIF3B, PHLDB3, ABCC5, FOXM1, ECHDC2, ARID1B, COMT, UNG, DDIT3, ACAD10, ARL6IP4, NUP188, VEZF1, RNF25, MCOLN1, RSRC2, ESYT1, ZNF106, EXOSC8, SLC12A6, BTN3A1, MAP2K3, COMMD4, AGFG1, ANKRD17, SUN1, LNPK, RNF121, ANKHD1, SLC8B1, SLC25A37, SLC3A2, MICB, PABPC4, ATR, MED24, PDXDC1, SEC24D, KANSL3, DHX29, PSMA7, ERGIC1, CLUH, SUPT20H, HOMER3, RRP7A, C2CD3, PRELID1, PKD2, SLC22A5, SSR2, AAAS, NR1H2, TRAP1, PPP1R16A, TCTN1, ASB9, CDK5RAP1, PRR5-ARHGAP8, GLYR1, CHID1, KREMEN1, CBR1, ROBO1, OTUD4, KANSL2, B4GALNT4, CTSH, TIAL1, SCPEP1, PPHLN1, HSD17B4, BIRC5, NPRL2, GTF3A, KDM5C, WDR11, BMAL1, AHCYL1, USP33, MSTO1, SYVN1, LYPLAL1, RDH11, OGFOD2, C5orf22, MVP, SEC24B, PSEN1, RPL3, RNF8, CWF19L1, CROCC, RUSC1, NABP1, DENND4B, OXNAD1, BAZ2B, CDK18, ECH1, RNF10, NUP85, PRPF31, ROS1, BTBD10, RPS9, GPBP1, FASTKD3, HINT2, WNK1, NUBP2, ABI2, SLC2A8, CHFR, ZDHHC17, RSL1D1, MASTL, DMPK, MYCBP, METTL3, FCF1, DNMT1, ALOX15B, HECTD1, DDX49, NCAPD3, C14orf93, TASOR, ATF7IP, COBLL1, SECISBP2L, G6PD, CASC3, CDV3, MTAP, TPR, PRXL2B, DCTN1, KRIT1, CAST, SRRM1, WRAP53, MLST8, RPL13, NELFE, ABCB8, PDS5A, UBA1, ELAC2, CRTC2, ARHGEF2, CHCHD6, RHOT2, RFXANK, YY1AP1, DCAF5, CALCOCO2, ANAPC4, EPN2, ARHGEF19, MCM8, COPS5, POLK, PCBP2, SCNN1A, RECQL, REPS1, DNAJA2, SETD6, CAPZA2, ZNF462, RPL4, LEMD2, FAM53C, PIK3R4, MTO1, DDX5, ERGIC3, HNRNPK, TRAPPC12, MYL6, BTN2A1, CCDC18, HYAL3, PCED1A, DUS3L, ORC3, NUP107, TRAF4, PPT2, ABI1, EFNA1, ZMYND11, DEDD, FAT2, RNF220, SNCG, KLK8, AP2A1, PWP1, CD320, CAAP1, SCLY, ADA, GALE, CLK2, CCNH, SIL1, SLC4A11, SEC14L1, NAXD, U2AF1L4, HSPA8, PBRM1, APTX, MMS19, POFUT2, FAAH, SLC6A15, ILF2, CD58, ERCC2, NEURL4, TIMELESS, LITAF, VPS52, FBXO38, RABGGTA, FST, CNEP1R1, MORN2, OCIAD2, DGUOK, PRKAG2, PIK3R1, RPUSD3, FCHSD2, HFE, MTRR, WWC1, THOC1, MANBAL, RBBP8, DPH1, ATP5MC1, LYPLA2, GSTT1, DTNBP1, TMEM183A, KIRREL1, SLC43A3, ZNF213, COPE, POP4, LAPTM4B, CENPE, NIPA2, POC5, PDLIM7, LSR, WDR46, ABHD11, ODF2, PRRC2C, EXOSC2, SMNDC1, PTGES2, CPLANE1, PRKAR1A, CACTIN, ITGA3, POGLUT1, ECI2, SIRAL1, SUPT7L, MATR3, NFKB2, TCEAL3, TFE3, PPAT, APH1A, VEZT, SMIM19, PARN, ABLIM1, RAD51C, ZNF385A, NUP62, RBM7, FDFT1, OSBPL8, CRBN, FIRRM, NKTR, DRG2, PCID2, SH3BP4, PSMB10, SDCBP, PSMD4, CASP4, GTF2H4, IKBKB, RIPOR1, CLINT1, DUS4L, PPIG, EOLA1, NCAPG2, POGZ, CYLD, SYTL1, STAT3, CCS, COPS2, RTRAF, PEX5, RPS15, SPATA20, CBLL1, SRSF7, CLASRP, METTL15, ZNF561, TRIM37, PPIL2, HMGN1, PTGS2, ATG16L1, AKAP13, RRAS2, KCTD10, TACC2, PMM2, HMMR, MLX, LMBR1L, PTK2, ARAP1, IAH1, KAT5, ITSN1, UQCR11, MYO9B, RPS13, STRIP1, UPF3A, CHKB, TNRC6A, WASHC2C, CYB561, CHURC1, TANK, DNAJB5, IFNGR1, ADAM19, SUPT16H, ANKRD54, POLM, EPHA1, ICE2, TOP3B, SLC5A6, PLCD4, CHTF18, AKR1B10, MTA1, PRR5, VPS35L, AZI2, KLF4, COPB2, TINAGL1, APBB2, POMZP3, TCP1, ANXA8, ARHGAP17, HDAC10, CCT5, N4BP2, SENP2, YARS2, RPL10A, CSF1, PLXNB3, CNTNAP3, CTNNAL1, DPH5, PIH1D1, WDR41, PRMT5, TRAPPC2L, KMT2A, PLIN3, SGSM3, SNF8, CIP2A, PRDM4, WDR48, CRAT, FKBP11, P4HA2, SON, TCAIM, NUP214, PTBP1, TOR1AIP1, TUBB6, ALKBH3, SYMPK, ARHGEF1, ADPGK, SPHK2, SNX1, GALNT11, TAF1D, THAP3, NDUFS4, GTPBP3, ENTREP3, GATD1, ARNT, PABPC1, DDX55, REXO1, AP5Z1, M6PR, ATP5MC2, ATOSB, SLC25A36, METTL26, SNX13, ATP5PB, DDX27, TKT, HAUS2, CCDC107, JMJD1C, TEDC1, PHC3, DHPS, GSR, CNOT2, EWSR1, COMMD7, CRYZL1, ATF6B, NCAPG, ANKRD42, PCGF1, CDC23, FDXR, MANEAL, ARHGAP1, CDK16, SYNE2, MGRN1, HNRNPH1, AVEN, MANBA, STUB1, MAP7D1, NCSTN, DCAF4, TRIP12, PILRB, LARP4, RACK1, KDM2A, PAM16, DIP2A, PCYT2, CCDC93, PDLIM5, CEP120, STX1A, TFIP11, ATP5MC3, BRF1, ARHGAP11A, ATP6V0D1, USP5, SLC6A9, CD46, NSMCE2, BRD8, ALDH7A1, SIRT3, NPHP3, NF2, CNBP, STIP1, SPHK1, FTH1, ARL2, CAPRIN2, RHBDF1, LGALS3BP, NUP54, PTMS, ENOSF1, SF3B2, KHNYN, NFRKB, CYTH2, MYNN, CPSF7, NSUN3, RMDN1, METTL22, EIF2B2, AP3D1, ARF5, PPM1J, MDM2, SART3, CDC27, ERRFI1, C5orf63, DDX39A, FOXRED1, MFSD11, LY6E, PCBP4, AMOTL2, NCKIPSD, MACF1, CEP57, SLC52A2, TOP6BL, ZNHIT3, TNPO1, PIGO, SACM1L, PANK4, INTS1, ACAD11, PIK3R2, DONSON, PACSIN3, POLA2, DALRD3, DDX31, SLBP, ZNF410, DGLUCY, SLC27A3, CERS5, TMEM120A, RPL30, CCDC57, ACSL1, NADSYN1, HCFC1, PHTF1, VPS54, CALD1, SFXN1, CYB5R1, GRK6, ATG16L2, TARS1, REX1BD, UGP2, SKIC8, PRKCSH, AP2A2, SLC37A3, SSBP2, ASNS, CIC, SHKBP1, CLPTM1L, NCOA7, ULK2, DBF4, TTC31, NCOR1, PPP1R7, ARRDC1, TMX2, FAM111A, LRPAP1, MCRS1, AARSD1, AP5S1, CACNB3, SEC22C, NMB, NAP1L4, TSEN54, CERS2, SPINT1, CXorf38, MTX2, LARP1, HAX1, RBM39, TBC1D16, DHX57, CSNK1G3, TTLL4, GLTP, IST1, NUDT4, MPPE1, GATA3, GPSM2, STING1, ALS2CL, CENPW, FANCA, ISYNA1, PCM1, SEC14L2, L3MBTL2, OS9, PGM3, KCNC4, BCS1L, EXOSC10, CNOT6L, PSME1, SLC11A2, MOK, TM9SF4, NACA, AFDN, ATXN3, NT5DC2, SBNO2, MRPL21, CCNQ, DOCK9, SH3BP2, DCXR, HMG20A, SRA1, SLC66A1, FAM193B, MAN1B1, BCKDHA, PLXNB2, KLC3, TONSL, PGAP2, COG4, MRPL42, GALK2, SRSF11, CEP85, FTSJ3, FKBP2, ZNF692, GMPR2, ANXA8L1, JTB, DCTN2, LGALSL, BSDC1, TNFRSF1A, STK36, NCOA3, BCOR, PON2, AKAP8L, TUT4, RBBP7, FBLN1, KANSL1, DDX54, TUBGCP4, EXO1, CYB561A3, TAF1C, HEXA, TRMT1, FNBP1L, PEX10, GATB, SMARCA4, CCDC51, LETMD1, TNK2, DRAP1, THOC2, STX10, LRRC41, ZFYVE21, DMTF1, MACROH2A1, RPL27A, PPFIA1, STARD3, VPS28, ZFYVE27, IRF5, YTHDF3, TLN1, RPL7A, ZNF140, CASP1, CYP20A1, RMC1, SC5D, DGCR2, CEP170, CBY1, UTP18, RELA, COX20, CALCOCO1, PIK3CB, KATNB1, USP48, DDX19B, PIP5K1A, CCNL2, FOXP1, TMEM179B, USP36, PLD2, BBS1, NFKB1, RUVBL1, CD63, LARGE2, PSMD2, EDRF1, LRWD1, NIT1, GGA3, GMPPA, LSM7, PRR13, ARHGEF18, PBK, TRIQK, DBNL, CLIP1, ACTR6, ENDOV, NOSIP, PHF20L1, GSDMD, USP37, DYNC1LI2, BAP1, TBPL1, FAU, B4GALT3, ACSL4, PDHA1, RMND5B, SIRT6, WASHC3, VPS50, UGDH, TBCE, C17orf75, TTC12, PCSK7, CLASP1, NUP205, MTRF1L, DDX56, TRRAP, TNK1, RPS6KA1, H2AZ1, FKBP1B, ATP11C, D2HGDH, RWDD4, ZNF446, TFDP1, CXXC1, ZMYND8, CCDC22, VPS37A, PTPN6, RNF31, CCT7, TPM2, EARS2, WSB1, SNRPB, NXF1, ALAD, PSEN2, ITFG1, ADGRF1, XPO5, MRE11, RANBP1, ELAC1, ANKRD13A, NOP56, NEMF, TERF2, CENATAC, BTN3A2, USF2, MTG1, NOL6, NT5C, TACO1, WDR13, RALGDS, SPPL2B, GMFB, ZNF687, SEMA4B, TRAPPC11, CEP78, USP16, DENND10, TLE4, DPM1, PIGN, THG1L, MPDU1, PDHB, ECD, PPP2R5D, SH3TC1, SRRT, SCYL1, PMM1, THOC6, RAVER1, RBM17, ADH5, GPANK1, AKAP10, PRELID3B, RMP64, RFC2, CLCC1, SKIC3, ZFP90, ABHD16A, TBC1D8B, FN1, DIS3L, AP1B1, NAGK, ILF3, TGFBR1, ZFAND1, ATG4D, USP19, TSPAN17, RINT1, DVL2, UBE2O, DECR1, MBNL1, NME6, KCTD9, PES1, PPP6R2, CLK1, PER1, STXBP2, KMT5B, TROAP, FECH, TNIP1, SERBP1, UCHL1, E2F6, HDAC7, NAA20, SLC25A40, ZMYM4, GAK, EPHB2, MPI, ANKRD37, UAP1, ATP2C1, VRK3, LCN2, COPS8, SMG7, MLPH, TRPC4AP, WAC, PLEKHG5, UCKL1, CHMP4A, CFAP410, TRPT1, MRPS22, ERBIN, SFPQ, PFKL, CHERP, SNX14, IDH3B, DPAGT1, MRPS2, ZNF24, FBXW5, MUTYH, CNOT3, RAD54B, ARFGAP2, XRCC5, PSMA4, USP39, CYB5A, DDHD2, SLC35F5, E2F5, NUP88, CHEK2, PBXIP1, NAXE, CBX3, FAM193A, ERI1, PLCG1, UBR2, CCNE1, COG2, RPL9, EIF3D, PSMB4, COASY, TRERF1, UBXN1, PNPO, LRBA, LIMK1, CC2D1A, DERA, GLOD4, WDR47, MKNK2, BRCA1, NCLN, IMMT, TIA1, PSMB6, FBXL6, RTCA, OFD1, SLC35F2, NSMCE1, ITCH, RBM8A, CLMP, TBC1D10A, CFAP119, DSN1, BTN2A2, SIK3, HNRNPUL1, RBM3, MPND, TFPT, AMZ2, THBS3, SECISBP2, LRRC28, IRF7, TRAF3IP2, CHD3, AGK, SENP1, CBX4, HMBS, RPLP0, CIAPIN1, UBE2D3, MAGED2, NUF2, PLCD3, SPCS2, TBC1D25, IBTK, VPS51, RNF19B, SACK1A, CAMTA2, ASPSCR1, CTNNB1, MOCS2, HSDL1, GSAP, MKLN1, ELOB, P4HB, PLEKHG3, CNOT1, BTF3, TPM1, ANKRD13D, ANKFY1, MBNL3, FGD4, CUX1, CALM3, RNASET2, DCTN3, ST6GALNAC4, TJAP1, PCSK9, FLYWCH1, CEP95, FBXL2, ULK3, TXNRD2, FBXO21, MARK2, NKAPD1, BCLAF1, UBE2F, STAU1, PTPN23, VDAC2, PSIP1, MFGE8, GRINA, PPP4R1, RBM42, ADGRG1, EMB, WDR45, GSTK1, FSTL1, EGFL8, CDK10, UBAP2L, SEMA3F, CUEDC1, KDM1B, FUZ, COMMD3, NUMB, ZNF268, EIF5A, SREK1, ZNF653, ZNF559, CASK, GPATCH4, GCC2, BAG6, FLOT1, KIF18B, UNK, SRSF5, BAIAP2, BYSL, FUBP1, DDB1, NAA15, PHF23, TFPI2, SMOX, NAGPA, FOS, ALG9, GDI2, USF1, PMPCB, SLC29A1, RPS24, SLC25A13, PRR4, SH2D3A, FOLR3, LGALS8, MNMIP1, ZFYVE1, PTPRU, TRMT2A, SHMT2, ST6GALNAC2, FANK1, TEFM, RER1, AUP1, AMPD3, TMEM168, CCDC142, AP1G2, PDSS1, WDTC1, TCF4, CKAP5, ANO9, KIF20B, IGSF8, RBFOX2, PIF1, ZNF839, KANK1, SLC2A6, TRAPPC4, RC3H2, KRI1, NEDD4, LDLR, TK2, VEGFB, MFF, FDPS, ABCD4, WRNIP1, DNAJC4, INTS7, BCAM, DDX41, SETDB1, UIMC1, FPGS, CENPK, GCLC, NME7, STT3B, MSL3, INO80E, CHRNB1, TBL2, CARM1, LRRC1, TMEM184C, TMBIM1, TBC1D7, TBC1D2, ZNF142, TP53BP1, GCDH, WDR44, ODC1, TM9SF1, FXYD3, TMEM41B, OAZ1, SNTB2, PPWD1, CEP57L1, BACC1, UGCG, ZGPAT, SLCO3A1, LMBRD1, NDUFV1, PPP4C, SCRN2, RNPC3, CFAP36, TCF7L2, MFSD2A, SLIRP, LONP2, SURF1, BZW2, RASSF7, SNRPN, PRPF39, ARAP3, CCNB1, PABPC1L, MARK3, MAP9, MRPL55, TMEM44, ERVK3-1, SP100, POLH, RPS15A, TOP1MT, DHRS7, C21orf58, ZWINT, TEX10, C3, KCNN4, GABPB1, ZBED11, HEXD, ZNF317, HYOU1, PLRG1, PPT1, AKT1, LYPD3, ISOC2, HSPG2, PLEKHH3, TRPM7, RPS6KA4, CCDC43, CDCA3, PRKAG1, PCNX4, BLM, OCEL1, KIF22, OSGEP, PHF10, CASP2, LTBP1, ERMARD, RAPGEF3, TMEM126A, FOSL2, SECTM1, SLC20A1, SLC39A13, SNX15, TMEM54, C12orf75, PAPOLA, XRCC1, ELF1, TRIP10, ALG12, NAA60, PCGF6, PPP2R1B, TTC19, TACC3, DYNC1I2, SMPD1, ARFGAP1, SERPINE2, MEIS3, ATP10D, USP15, MX1, METTL5, CDC25A, ALDH16A1, IMPA1, SEC62, SBNO1, HEATR3, GPC1, FUS, GTF2H3, OST4, HDGFL2, C12orf43, PLEKHG2, RAP1B, UTP4, KLC1, COQ6, SLC35A2, KPNA6, ARHGAP25, CHD9, ZNG1A, DNPEP, MTA3, MRPS11, ING4, ERCC3, GUCD1, SEL1L, HDLBP, PYCR3, RPS6KB2, PPP1R3E, PSMD13, MATCAP1, PRPF3, FAM3A, NAE1, ZFAND2A, FADS3, G3BP1, VPS13C, ARID1A, RBM5, KRT6A, PARP8, RASSF4, KRTCAP2, SNAP23, INTU, ROGDI, COX4I1, LTA4H, TAF6, HRAS, DVL3, STRADA, E2F3, RPS6KB1, ZDHHC16, ZNF286A, GOLGA7, MAPK9, KRT5, TMEM127, B9D1, EFTUD2, HIPK2, MON1B, STX16, UBE2B, RIOK3, PDCD6, HLA-F, NUDCD2, IPO4, CTDNEP1, GOLGA4, UBP1, ARHGDIA, STK11, VAMP4, UNC50, NME1, LSG1, EIF3E, PPP1R12C, CIZ1, TRIT1, PHF1, PPP1R12A, ZSWIM8, METTL8, OAS1, TLE3, FLII, CDCA7L, CABYR, EIF5, GUK1, UBXN11, NEU1, BCR, FOXP4, MORF4L2, TGFA, RYK, CD276, PEX1, EPN1, TAF1, ANAPC15, GPS1, MED23, MTFR1L, NR2C2, CD44, OGFOD1, RPL18, PDAP1, ASF1B, RPL13A, MBIP, COX11, TSC2, FAABTP, THADA, CLK3, PORCN, STAT2, KIF23, ATAD3A, MRPL39, PTPRF, TENT2, PSMA3, ATP6V0B, CCDC138, BBS4, MCM4, RHBDF2, PRPSAP2, NOP53, TMEM234, FZR1, EIF4ENIF1, ST3GAL5, MRPS18B, GTF2IRD1, HDAC11, ZC3H14, ZZZ3, UBE2S, TMEM25, SLC37A2, TOE1, KDM1A, PSPH, PFN2, CNTROB, PITRM1, GPI, OSBPL9, TNPO2, ABCC3, IFI16, WEE1, SUGP2, PCNX2, AZIN1, RPE, FAM161A, LAMB1, TATDN3, ACD, TTC39B, SLC25A10, RAB3IP, EHMT2, TNPO3, SH3RF1, CSTPP1, SOD2, CCNC, POLI, TMEM91, CNDP2, PARPBP, HMGCL, P3H1, TSLIG3C, METTL17, FSD1, RPL22L1, ZDHHC6, RAET1G, SORT1, TBC1D17, MAP4K4, PSAP, PROM2, RIN1, RASA1, ABTB1, PFAS, SF1, RCHY1, EDF1, ATXN2L, DEF8, MLF2, SNX2, APRT, MRPL22, RBM6, LTBR, STX4, PAFAH1B1, SLC35H1, URM1, TRMT112, BLTP2, SRSF10, PRPF40B, FHOD1, RICTOR, CCDC74B, HTT, TMEM161B, TMEM259, TRAPPC8, NFE2L1, IRAK1, CARS1, RIOK1, DNAJC7, CSE1L, UBR3, PUSL1, STAT6, RARS1, RASAL2, UBA52, DLD, ABCB7, HEATR6, NDUFAF5, UBL4A, MARF1, MIEF1, AOX1, DENND2B, BDP1, SRP68, HOOK2, ABCF3, EXOC1, PALS1, SLC35B1, DNASE1, GCAT, INO80D, ELMO3, PHKG2, HELZ, ZMYM1, TLK2, TBL3, CHCHD7, DNAJC17, ABCA7, SLC12A9, AIRIM, SLC75A1, HACD2, TSLIG1, DUOX1, SLC30A6, DBN1, ETFDH, SMTN, TRIM26, SOAT1, AKR1B1, NPC1, MOV10, BCAP29, STK25, PNKP, MINK1, ATP13A2, MCM2, HTRA2, FAM76B, DHRS1, LAMA1, DLG5, NIT2, DGKZ, ACAD8, PUS7, PKP4, EIF3I, PTPRK, PSME2, HEXB, DCAF11, FOSL1, JMJD7-PLA2G4B, BRCC3, GSPT1, SAAL1, SERF2, CTU2, BRPF1, RRM1, KIF2C, MAPK8, DPH2, TRAPPC14, SNX5, WDR75, GPN3, PPP3CB, ARIH1, QKI, VIM, CDC37, NAPRT, SLC25A43, GIGYF2, PDCD5, PHF12, TDRD3, PKMYT1, PNPLA8, SNX19, SAFB, NR2C1, DAZAP1, MTHFD1L, PARP2, SLC25A4, ESRP2, OTUB1, NDOR1, PNPT1, MAN2B1, EI24, REXO2, MAPKBP1, DOCK7, MICAL1, PICK1, NOP2, COPS3, DHCR7, PHF6, NDUFS7, EEF1A1, NPTN, RIOX2, GBE1, PHRF1, TSPAN5, TMEM141, CYP2R1, S100A4, EPS8L2, TIMM44, ZNF384, ZMIZ2, POLRMT, TSPAN31, MBD6, DERL2, TRA2A, GNAS, NFYC, NDFIP2, TM2D1, CAPN3, RCE1, BRWD1, ACADVL, SIPA1L1, IRF1, ABHD5, WDR54, WDR18, ADSL, PICALM, DYNC2LI1, DHX38, POLR2E, RARG, SLC30A5, PLPBP, YPEL3, ARL16, EIF2A, CNN2, SDF4, IGF1R, SHC1, DNAJC10, PCNX1, YTHDC1, CTBP2, BRD2, TMEM185A, COG6, KTN1, LMAN2, POLD1, RANGRF, XPO6, SBF1, TMEM39A, INTS14, PAF1, DNAJC21, CENPA, YWHAZ, KNSTRN, FBXW9, PGD, ASH1L, SKIC2, CAP1, ASPH, NEO1, SORBS3, ADAM15, DDX23, PPP6R3, MRPL28, ATXN7L3, FZD6, TMEM9, SPOPL, INTS11, IRF3, SARS2, ST3GAL4, BPHL, SH3BP5, SENP6, PLXNB1, LSM14B, ZNF143, RPS21, ZNF496, NLRX1, GBA1, RXRB, KIF1B, POLR3E, B4GALT7, PMF1, TRIM33, CLPB, DYRK1A, TCIRG1, AK1, CEP76, TRAPPC13, KIZ, ANKRD11, TSNAX, MARVELD1, DDX11, PARP6, ZNF326, ZNF346, SAMD4A, CALM1, GON4L, PHYKPL, CELF1, TPGS2, UNC93B1, RPL32, PRSS8, BABAM1, RAB8A, PPP4R3A, TTLL5, PAM, OPTN, COQ8B, CHD4, PDCD4, SUMO1, PTMA, ZUP1, PPIE, SCAF4, TRIM8, CS, CD151, CYFIP2, LAMTOR4, FAM133B, LONP1, ISG20, ALKBH8, ELAVL2, UROS, TMEM216, SPDL1, PQBP1, ZNF714, SLC38A10, SMARCAD1, MED6, HMG20B, POLDIP3, HDDC3, PFDN5, ELP2, PPP1R21, MAPK14, UCHL5, KIAA0753, GALNT14, FAM234A, CARS2, TREM2, SPNS1, NOL8, LIPE, TFDP2, RNF111, SAMD9L, TBC1D23, PITPNM1, UTP15, VPS26C, NOLC1, SART1, BEX3, PTGR2, RPS2, LRRC75B, UNC45A, LRP6, ITPK1, SEC31A, PDCD6IP, NOP16, WDR83, CEP97, SP110, PSMD1, DPY19L3, NOC2L, RNF181, TMEM184A, TRAF7, OSGEPL1, IDH3G, CCDC14, EPN3, MVD, MRPL58, TMEM62, MTM1, MIB1, ATAD2, CCAR1, TRIM28, CAMK2G, BRD9, SLC50A1, SCAMP3, TALDO1, PCYOX1L, CPNE1, FAM135A, CLOCK, ACSF3, EPS15L1, BSCL2, ITGA2, FLNA, VMA12, CSTF2, RNF216, PRR14, TTK, VARS2, CCNF, ZBTB49, HLTF, CDK13, LMO7, ATP13A1, ACOT8, EIF4B, MET, STIL, TMEM106C, INTS8, GTF2A2, ARHGAP21, VIPAS39, MMP28, TTC13, TOM1L1, XRN1, CDCA5, GALT, WDR77, CCDC74A, RPS3, DDX42, CFAP20DC, GGCX, FKBP8, PXN, C6orf89, PLAGL1, RUVBL2, OXA1L, RANBP10, NPAS2, PHPT1, CDK5RAP3, COL7A1, PAAF1, SDAD1, MIGA2, CUL2, UBR5, DDX19A, WDR20, NARF, NSD2, KIDINS220, PLD3, STRN4, ELOVL1, MSH6, CEP192, MAP1S, TREX2, KCNIP3, SNRPD1, SAP130, NUSAP1, BMP1, PISD, SLC38A7, GRAMD2B, ZNF302, ILK, PSMC3IP, SDHA, MLLT10, DDR1, SHISA5, DUS1L, CYBC1, QTRT1, SETD5, ECT2, SMYD2, PPME1, TNFRSF25, CTTN, HNRNPC, PLPP5, PSMC4, UCK1, C9orf72, CENPT, NUDT5, R3HDM1, MMAB, NAP1L1, TOPBP1, ENAH, HIF1A, ZFYVE19, SH3BP1, ACADM, HAUS4, PFKFB3, CAMSAP2, PABIR2, TM7SF3, RAD23A, GNPTG, IMPDH1, CLSPN, CBS, PRMT7, NTHL1, EIF4G3, DHDDS, TSPAN3, GOSR2, MKS1, PDXK, RPS18, RABL6, PSMA6, IKZF5, HSD17B1, DDX18, IGF2BP2, GORASP1, WDR74, GAS2L1, SH3PXD2B, GPAA1, EIF4G1, LMNA, CIRBP, REV1, GOLGB1, MECR, ARTN, ARHGEF10, CENPV, GPS2, RBMX, RFC1, NFKBIA, ST6GALNAC6, S100PBP, PPL, TCF25, RAD54L, ADCY3, KPNA2, FBXW2, PLEKHB2, SMC4, DTWD1, ATP5PO, POLG2, TEX2, ACY1, HNRNPR, GSTZ1, PPOX, DLST, ABCF1, MAN2C1, ALG1, GSTP1, MAP2K7, FMR1, ZBTB17, PPIL3, RC3H1, CHD8, CMTM3, ABCC10, ZC3H11A, UFSP2, COL18A1, DAZAP2, EHMT1, TGFBI, GIT1, PIGH, HMGXB3, CDADC1, TUBGCP5, ANAPC5, EML3, TPT1, FYRD1, ARID2, TMEM208, STRN, POLE, NAB1, WDR45B, XRCC3, EEF1D, FGFR2, ELF2, LLGL2, POLD2, RPP21, SMIM26, TRIM27, TMEM134, RABGAP1L, ABCB9, KLK11, FLNB, YIPF3, SFXN3, PLSCR1, CENPM, ZC3HC1, RAN, LIG1, RAP1GDS1, MYO19, SMYD5, APEH, ESRRA, RPS16, TERT, ASNSD1, AKAP9, SPAG9, BBS2, TCN2, RNPEPL1, INPP5K, NSUN5, SCAP, TRMU, ASL, EIF4A1, EP400, MIB2, PSMC5, MED16, GPAT4, PNPLA6, ZW10, BACE1, NCOR2, NBN, KRT15, CSNK1D, ATP6V1B2, HOMER2, C1R, HAUS7, ELMO2, ADAT1, APBA3, MR1, PPP1R9B, STRADB, ALDH3B1, ASCC2, BCKDK, RNF138, KAZN
